Source: Rummagene, which extracts columns of genes from supplementary tables. Genes are given as human symbols even where the study used another organism, and not in the table's order.

Genes (2259): A2M, AAAS, AACS, AANAT, ABAT, ABCA1, ABCA12, ABCA7, ABCB1, ABCC4, ABCD1, ABCD2, ABCG1, ABCG5, ABHD2, ABI2, ABL1, ABLIM3, ABR, ACAN, ACAT1, ACE, ACER1, ACER2, ACKR2, ACR, ACSF3, ACSL3, ACSM1, ACSM2B, ACSM6, ACTR3, ACTR3C, ACVR1C, ADAM10, ADAM2, ADAMTS13, ADAMTS18, ADCY1, ADCY2, ADCY5, ADCY6, ADCY7, ADCY9, ADCYAP1, ADCYAP1R1, ADD1, ADGRG1, ADGRG4, ADH1B, ADH6, ADIG, ADIPOQ, ADM, ADNP, ADORA2A, ADRA1A, ADRA2A, ADRA2B, ADRB1, ADRB2, ADRB3, ADSS2, AFG1L, AGAP2, AGER, AGL, AGO2, AGO3, AGR2, AGRN, AGRP, AGT, AGTR1, AGTR2, AHCY, AJUBA, AK7, AKAP3, AKAP5, AKAP6, AKAP8, AKAP8L, AKAP9, AKR1B1, AKR1C2, AKT1, AKT2, AKTIP, ALB, ALDH1A2, ALDH1A3, ALDH4A1, ALG9, ALKBH3, ALOX12, ALOX12B, ALOX15, ALOX5AP, ALYREF, AMBRA1, AMELX, AMFR, AMIGO1, AMOT, ANAPC11, ANG, ANGPT1, ANGPTL4, ANK2, ANK3, ANKRD27, ANKRD33, ANKRD6, ANO5, ANP32B, ANXA1, ANXA2, ANXA7, AP1S1, AP2A1, AP2A2, AP2B1, AP2M1, AP2S1, AP3B1, APAF1, APC2, APCS, APEX1, APLF, APLN, APOA2, APOA4, APOB, APOBEC3B, APOC1, APOD, APOE, APOL1, APOL2, APP, AQP1, AQP11, AQP2, AR, ARAP2, ARF1, ARF4, ARF6, ARFGAP3, ARG1, ARG2, ARHGAP1, ARHGAP35, ARHGAP44, ARHGEF10, ARHGEF2, ARID3A, ARPC1A, ARPC2, ARRB1, ARRB2, ASCL2, ASIC1, ASIC3, ASL, ASPH, ATF4, ATF6B, ATF7IP, ATG16L2, ATG5, ATIC, ATM, ATP11A, ATP11C, ATP1A1, ATP1A2, ATP1B2, ATP2A1, ATP2B1, ATP2B4, ATP5F1A, ATP5IF1, ATP5MC1, ATP5PB, ATP5PF, ATP6AP1, ATP6AP2, ATP6V0A1, ATP6V1B1, ATP6V1E1, ATP6V1G1, ATP6V1G2, ATP6V1G3, ATP7A, ATP8A1, ATP8A2, ATP8B1, ATRX, AURKA, AUTS2, AVP, AXIN1, AXL, AZIN2, B3GAT1, BABAM1, BANK1, BAP1, BARD1, BATF, BAX, BBC3, BBS4, BBS7, BCAS3, BCL11B, BCL2, BCL2L12, BCL3, BCL6, BDNF, BECN1, BECN2, BEND3, BGLAP, BHLHA15, BIN3, BLM, BLOC1S2, BLOC1S3, BLOC1S6, BMERB1, BMP1, BMP10, BMP4, BMP5, BMP6, BMP7, BMPR1A, BMPR2, BNIP3, BOK, BRAF, BRCA2, BRCC3, BRSK1, BSCL2, BTBD9, BTN2A2, BTN3A1, BTN3A3, BYSL, C12orf57, C1QTNF1, C1QTNF3, C5, C9orf72, CA7, CABP4, CACNA1C, CACNA2D1, CACNB2, CACNB3, CACNG2, CACNG3, CACNG4, CACNG5, CACNG8, CALCA, CALM1, CAMSAP1, CAMSAP3, CAMTA1, CANT1, CAP1, CAPN1, CARD16, CARM1, CARMIL1, CARMIL2, CASC3, CASK, CASP3, CASP8, CASQ2, CASR, CASTOR1, CATSPERG, CAV1, CAV2, CAV3, CBL, CBLC, CBLIF, CBLN1, CBR4, CCDC14, CCDC88A, CCL11, CCL2, CCL21, CCL26, CCL3, CCL4, CCL5, CCN2, CCNA2, CCNE1, CCNI, CCNO, CCNT2, CCR3, CCR6, CCR7, CCSAP, CCT2, CCT4, CCT6A, CD109, CD160, CD19, CD226, CD27, CD274, CD28, CD2AP, CD300A, CD36, CD3E, CD40LG, CD53, CD58, CD83, CDC23, CDC26, CDC42, CDC42EP1, CDC42EP3, CDC6, CDH13, CDH17, CDH23, CDHR3, CDK1, CDK3, CDK5, CDK5R1, CDK5R2, CDK6, CDK9, CDKL5, CDKN1A, CDKN1B, CDKN1C, CDKN2A, CDKN2D, CDO1, CDON, CDT1, CEBPA, CEBPB, CEBPE, CEL, CELF1, CENPC, CENPE, CENPF, CENPI, CENPM, CENPN, CENPX, CEP131, CEP250, CEP41, CERS1, CERS3, CFL1, CFLAR, CFTR, CGAS, CHAMP1, CHAT, CHCHD1, CHCHD4, CHD1L, CHD7, CHEK1, CHEK2, CHIA, CHMP1B, CHMP2B, CHMP4A, CHMP4B, CHMP4C, CHMP5, CHMP7, CHP1, CHPF, CHRM2, CHRM5, CHRNA1, CHRNA3, CHRNA4, CHRNA6, CHRNB2, CHRNB4, CHST13, CHST2, CHSY3, CHUK, CIB1, CIDEA, CIITA, CISH, CITED1, CKS2, CLASP1, CLCA4, CLCF1, CLCN4, CLDN16, CLEC12B, CLEC16A, CLEC4A, CLGN, CLK1, CLK2, CLRN1, CLU, CMA1, CMPK1, CMTM3, CMTR2, CNOT1, CNOT6L, CNPY4, CNR1, CNR2, CNTF, CNTN1, CNTN2, COBL, COL1A1, COL2A1, COL3A1, COL5A2, COL8A1, COL8A2, COMMD9, COMP, COMT, COPG2, COPS5, COQ9, CORO1A, COX6A2, COX7A2, COX7C, CPAP, CPB2, CPLX1, CPNE9, CPSF4, CPSF7, CPT1A, CR2, CREB1, CREB3L3, CRH, CRHR1, CRIM1, CRISP1, CRISP3, CRISPLD1, CRKL, CRMP1, CROCC, CRP, CRTC1, CRY1, CRY2, CRYAB, CRYBA1, CRYZL2P-SEC16B, CSF1, CSF1R, CSH1, CSK, CSN2, CSNK1A1, CSNK1D, CSNK1E, CSNK2A2, CSNK2B, CST4, CSTF2, CSTF3, CT45A6, CTBP1, CTDNEP1, CTDP1, CTHRC1, CTLA4, CTNNA1, CTNNA3, CTNNB1, CTNND1, CTR9, CTSH, CTSV, CTSZ, CTTN, CUX2, CX3CL1, CXCL10, CXCL12, CXCL13, CXCL17, CXCR2, CXCR3, CYBA, CYBB, CYGB, CYLD, CYP11A1, CYP11B2, CYP19A1, CYP26B1, CYP2B6, CYP2D6, CYP2E1, CYP2J2, CYP2R1, CYP39A1, CYP7B1, CYSLTR1, DAB1, DAB2, DAB2IP, DACH1, DAG1, DAND5, DAPK1, DAPK3, DARS2, DAXX, DBH, DBN1, DCLRE1C, DCN, DCSTAMP, DCTN1, DDAH1, DDR2, DDX11, DDX17, DDX20, DDX21, DDX4, DDX5, DEDD2, DEF8, DEFA1B, DEFB104A, DEFB106A, DEFB114, DENND1A, DGCR8, DGKQ, DHFR, DHFR2, DHRS2, DHX36, DHX37, DICER1, DIMT1, DIS3L2, DKC1, DKK1, DKK4, DKKL1, DLD, DLG1, DLG2, DLG4, DLG5, DLL1, DLX1, DLX2, DLX5, DMAC2, DMPK, DMRT3, DMRTC2, DMTN, DNAAF1, DNAAF19, DNAJA4, DNAJB1, DNAJB2, DNAJB4, DNAJB6, DNAJB9, DNAL1, DNAL4, DNASE1L2, DNASE2, DNASE2B, DNLZ, DNM1, DNM3, DNMT3A, DNMT3B, DNMT3L, DNTT, DOC2B, DOCK11, DOCK2, DOCK4, DPH7, DPP6, DPYD, DPYSL3, DRD1, DRD2, DRD3, DRD4, DRG1, DSC2, DSC3, DSCAM, DSG2, DSP, DSPP, DSTN, DTX1, DTX4, DUSP1, DUSP10, DUSP22, DVL1, DYNC1H1, DYNC2H1, DYRK1A, DYRK3, DYSF, E2F1, E2F4, EAF2, ECD, ECI1, ECM1, EDEM1, EDN1, EDNRB, EEF1D, EEF2K, EFEMP1, EFNA1, EFNA5, EFNB2, EGFR, EGR2, EHD3, EID2, EIF2AK4, EIF2S3B, EIF3H, EIF4EBP1, EIF5, ELANE, ELL3, ELOVL1, EMC10, EME1, EML1, ENDOG, ENG, ENO1, ENPP1, EOMES, EPAS1, EPB41L5, EPHA1, EPHA2, EPHA3, EPHB2, EPHX2, EPN1, EPO, EPPK1, EPS15, EPS8, ERBB4, ERCC1, ERCC2, ERCC4, ERCC6, ERO1A, ERRFI1, ESD, ESR1, ESR2, ESRRA, ETS1, ETS2, EVL, EXOC6B, EXOSC5, EXOSC6, EYA2, EYA4, EZH2, F2, F2R, F2RL1, F3, F7, FAAH, FABP1, FABP4, FABP5, FADD, FAM3C, FAM9B, FANCB, FANCM, FASLG, FASTKD3, FAT1, FBN1, FBXO4, FBXO45, FBXO5, FBXW11, FBXW7, FCER1G, FCER2, FCGR2B, FCHSD2, FCN1, FCRL3, FCSK, FDX1, FERMT1, FERRY3, FEV, FEZF2, FFAR3, FGB, FGF1, FGF10, FGF13, FGF14, FGF18, FGF2, FGF8, FGF9, FGFBP3, FGFR1, FGFR2, FGFR4, FGG, FIGNL2, FKBP14, FKBP7, FKBP8, FKTN, FLNA, FLOT1, FLRT2, FLT1, FLT4, FLVCR1, FMR1, FN1, FNDC3A, FNIP1, FOLR1, FOSB, FOXA1, FOXA2, FOXB1, FOXC1, FOXE1, FOXE3, FOXH1, FOXI1, FOXJ1, FOXM1, FOXN3, FOXO3, FOXP1, FOXP3, FRMD7, FRRS1L, FRS2, FSHB, FSTL3, FSTL4, FTH1, FTSJ3, FXN, FXYD5, FYN, FZD2, FZD5, G3BP1, G6PD, GAA, GABARAPL1, GABARAPL2, GABRA2, GABRB1, GADD45B, GADL1, GAL, GAPDH, GAPDHS, GAS2, GATA2, GATA3, GATA4, GATA5, GBA1, GBA2, GCG, GCGR, GCLC, GCLM, GCSH, GDF11, GDF3, GDF5, GFAP, GGH, GGTLC1, GH1, GHR, GHRL, GHSR, GIMAP7, GIP, GIPC1, GJA5, GJB1, GJB3, GLA, GLE1, GLI2, GLI3, GLMN, GLRA1, GLRX, GLRX3, GLS, GLUD2, GLUL, GNA13, GNAI3, GNAS, GNB5, GNL3, GNPDA2, GNPTAB, GOLPH3, GOT1, GOT2, GPAM, GPAT2, GPAT4, GPC2, GPC4, GPC5, GPD1, GPD2, GPER1, GPIHBP1, GPLD1, GPNMB, GPR107, GPR17, GPR174, GPR183, GPR35, GPR68, GPS2, GPX1, GPX6, GREM1, GRIA3, GRIK5, GRK2, GRK7, GRM2, GRN, GRP, GSC, GSG1L, GSK3A, GSK3B, GSN, GSPT1, GSTM2, GSTO1, GSTP1, GSTT1, GTF2E2, GTF2F1, GTF2H3, GTF3C4, GTSE1, GUCA1A, GUCY2D, GUCY2F, H1-6, H2BC1, H3-3A, H3C4, H4C16, H4C4, H4C5, HABP4, HACD2, HACD3, HAMP, HAND1, HAP1, HAS1, HAS3, HAVCR2, HAX1, HBEGF, HBG1, HCLS1, HDAC2, HDGF, HERPUD1, HES1, HES5, HEY2, HHIP, HIF1A, HIPK1, HIPK4, HLA-A, HLA-E, HLA-G, HLCS, HMG20B, HMGA2, HMGB1, HMGCS1, HMGCS2, HMHB1, HMOX1, HNF1B, HNRNPA1, HNRNPC, HNRNPD, HNRNPR, HNRNPU, HORMAD1, HOXA11, HOXA3, HOXB13, HOXB2, HOXC10, HOXD8, HP, HPCA, HPN, HPRT1, HPS5, HPX, HRAS, HRC, HRG, HRH2, HS3ST5, HSD3B7, HSF1, HSFX4, HSP90AB1, HSP90B1, HSPA1A, HSPA8, HSPB1, HSPD1, HSPE1, HTR1A, HTR1B, HTR2B, HTR2C, HTR5A, HYCC2, HYKK, HYOU1, ID2, IDH1, IDI1, IDO1, IFI16, IFI44, IFI6, IFIH1, IFIT1, IFITM3, IFNA2, IFNA21, IFNE, IFNG, IFNK, IFNL1, IFT20, IFT43, IFT52, IFT57, IGF1, IGF2, IGF2BP1, IGF2R, IGFBP5, IHH, IK, IKBKE, IKBKG, IKZF1, IKZF3, IL10, IL12A, IL12RB1, IL1A, IL1B, IL2, IL20RB, IL21, IL22, IL23A, IL23R, IL27RA, IL2RA, IL2RG, IL36A, IL4, IL4R, IL6, IL6R, IL6ST, IL7R, ILDR1, IMPA2, IMPACT, IMPDH2, INCENP, ING4, INPP5B, INPP5J, INS, INSIG1, INSIG2, INSR, INTS14, INTS2, INTU, IPO5, IPO7, IQCF1, IQGAP1, IQGAP3, IQSEC2, IRF4, IRF6, IRF8, IRS1, IRS2, ISL1, ITGA2, ITGA3, ITGA5, ITGA6, ITGA8, ITGAV, ITGB1BP1, ITGB2, ITLN1, JAG2, JAK2, JMJD6, JPH2, JPH3, JSRP1, JUN, KARS1, KAT2A, KAT2B, KAT5, KATNB1, KCNA5, KCNB1, KCNE1, KCNE4, KCNH1, KCNJ9, KCNK4, KCNMA1, KCNN2, KCNN4, KCNRG, KDELR3, KDM1A, KDM4C, KDM5B, KDM5C, KDM6A, KDR, KICS2, KIF1A, KIF4A, KIF5A, KIF5B, KIR2DL4, KIT, KITLG, KLB, KLF2, KLF4, KLHL15, KLHL2, KLHL3, KLHL40, KLHL41, KLK5, KLK6, KLK8, KLRK1, KNL1, KNSTRN, KRT18, KRT2, KRT23, KRTAP13-1, KYNU, L1CAM, L3MBTL3, LAMB2, LAPTM4B, LBX1, LCE2C, LCP2, LDB1, LDLRAP1, LEF1, LEP, LEPROTL1, LGALS3, LGALS9, LGI4, LGMN, LHCGR, LHX1, LHX3, LIF, LIG3, LILRA1, LILRA2, LILRA5, LILRB1, LILRB2, LILRB3, LILRB4, LIMS1, LIPE, LIPG, LITAF, LMNA, LOC102724594, LONP1, LONP2, LOX, LOXHD1, LPAR3, LPL, LPXN, LRP6, LRRC26, LRRC7, LRRK2, LRRTM3, LTA, LTB, LYN, LZTS1, MACROH2A1, MAEA, MAFB, MAFF, MALRD1, MALT1, MAMSTR, MAP1LC3A, MAP2K1, MAP2K6, MAP3K3, MAP3K4, MAP3K5, MAP4K1, MAPDA, MAPK1, MAPK14, MAPK15, MAPK3, MAPK7, MAPK8, MAPKBP1, MAPRE3, MAPT, MARCO, MATN1, MATN2, MAVS, MBD2, MBOAT2, MBTPS2, MC1R, MCF2, MCMDC2, MCRS1, MDH1, MDH1B, MDM2, MECOM, MED1, MEF2C, MEI4, MEIOC, MEIS1, MELTF, MEN1, MEOX1, MESD, MESP2, MET, METTL3, MFN1, MGAT3, MICU2, MID1, MIF, MLC1, MLH1, MLKL, MLLT1, MLST8, MLYCD, MMACHC, MME, MMP12, MMP16, MMP3, MMRN1, MNAT1, MOCS3, MORC2, MORF4L1, MPC1, MPC2, MPO, MPP7, MPV17, MPV17L, MR1, MRE11, MRPL46, MRPL55, MRPS30, MRPS7, MRPS9, MRTO4, MSH2, MSH5, MSH6, MSTN, MSX2, MT-CO1, MT-CYB, MT-ND4, MT1E, MT1M, MT3, MT4, MTCL1, MTERF4, MTF2, MTG1, MTHFR, MTMR1, MTOR, MUC1, MUC19, MUC20, MUS81, MYBL2, MYBPC2, MYBPC3, MYCL, MYF5, MYH6, MYH7, MYMK, MYO3B, MYO7A, MYOCD, MYOZ1, NACC2, NAGLU, NAGPA, NAGS, NAPA, NAPEPLD, NCAN, NCAPH2, NCBP2, NCF1, NCK2, NCKAP1, NCKAP1L, NCMAP, NCOA2, NCOA3, NCOA5, NCSTN, NDC1, NDEL1, NDFIP1, NDUFA5, NDUFB4, NDUFS3, NECTIN2, NEFL, NEIL2, NEIL3, NEK10, NEK5, NEK6, NELFB, NET1, NEU1, NEU4, NEURL1, NEUROG1, NF1, NFATC4, NFKBIA, NFKBID, NFKBIZ, NGEF, NHERF1, NIBAN2, NIPBL, NKAIN3, NKD1, NKX2-2, NKX2-3, NKX6-2, NLGN1, NLGN2, NLGN3, NLGN4X, NLGN4Y, NLRC3, NLRP12, NLRP3, NLRP6, NME1, NME2, NME9, NMI, NMNAT1, NMRK1, NMT1, NMU, NMUR1, NOD1, NOD2, NODAL, NOG, NOS1, NOS1AP, NOS3, NOTCH1, NOX1, NOX4, NPC2, NPFF, NPLOC4, NPM1, NPNT, NPPA, NPPC, NPR1, NPTN, NPY2R, NR0B1, NR5A1, NRG1, NRG3, NRP1, NRP2, NRROS, NRXN1, NT5C3A, NTF4, NTNG2, NTSR1, NUDT16, NUDT18, NUDT4, NUP107, NUP188, NUP205, NUP210, NUP35, NUP42, NUP62, NUS1, NUSAP1, OAS3, OAZ2, OCRL, ODAPH, OGDH, OLIG2, OPN3, OR10A7, OR10AD1, OR13F1, OR51F2, OR56A4, ORC1, ORC3, ORM1, OS9, OSBPL5, OSBPL6, OSR2, OTUB2, OTUD4, OXT, OXTR, P2RX3, P2RY13, P3H4, PABPC1, PACRG, PAFAH1B1, PAGR1, PAH, PAK1, PAK2, PAK4, PALM, PALM3, PAM16, PAN3, PANX2, PAQR3, PARK7, PARN, PARP1, PARP9, PASD1, PASK, PAWR, PAX2, PAX6, PAXIP1, PCDH12, PCID2, PCNA, PCSK5, PCSK9, PDCD10, PDE10A, PDE11A, PDE12, PDE4D, PDGFB, PDGFRA, PDGFRB, PDHB, PDK1, PDLIM5, PDPK1, PDPN, PDPR, PDSS1, PDZD7, PEAR1, PELI1, PELP1, PENK, PEX10, PFAS, PFN1, PGAP3, PGC, PGF, PGLYRP2, PGLYRP4, PGM1, PGP, PHACTR1, PHETA2, PHLDA2, PIAS3, PIBF1, PICK1, PIDD1, PIERCE1, PIGV, PIH1D1, PIK3AP1, PIK3C2G, PIK3CG, PIK3R1, PIKFYVE, PIM3, PIN1, PINK1, PINX1, PIP, PIP4K2C, PITPNA, PITX2, PITX3, PKD2, PKDCC, PKIG, PKP2, PKP3, PLA2G12A, PLA2G2D, PLA2G5, PLA2G6, PLA2R1, PLAC8, PLCB3, PLCD3, PLCG1, PLD2, PLEK, PLEKHA1, PLEKHA7, PLEKHN1, PLK1, PLXND1, PM20D1, PMAIP1, PML, PNKP, PNP, PNPLA1, PNPLA4, POC1A, POFUT2, POLD3, POLE3, POLE4, POLL, POLM, POLR2B, POLR2E, POLR2F, POLR2K, POMT1, POMT2, PON1, POPDC1, POU6F2, PPARA, PPARG, PPARGC1A, PPAT, PPIF, PPM1A, PPM1E, PPM1M, PPP1CA, PPP1R12A, PPP1R13L, PPP1R1B, PPP1R35, PPP1R3D, PPP1R9A, PPP2CA, PPP2R5D, PPP3CA, PPP6R1, PPT1, PRDM1, PRDM14, PRELID1, PRICKLE1, PRKAA2, PRKAB2, PRKAG3, PRKAR1A, PRKAR1B, PRKCA, PRKCD, PRKCE, PRKCG, PRKCH, PRKCQ, PRKD2, PRMT1, PRND, PRNP, PRPF8, PRTN3, PSAP, PSEN1, PSEN2, PSENEN, PSMA5, PSMA7, PSMA8, PSMB11, PSMB3, PSMD14, PSMD9, PSME3, PSRC1, PTAFR, PTBP1, PTCH1, PTCHD1, PTEN, PTGES3, PTGS1, PTK2B, PTPN1, PTPN11, PTPN12, PTPN2, PTPN22, PTPN6, PTPRC, PTPRJ, PTPRK, PTPRO, PTPRT, PTTG1IP, PUS7, PXN, PXYLP1, PYCARD, PYDC1, PYGO2, PYHIN1, RAB12, RAB13, RAB27A, RAB31, RAB3GAP1, RAB3IP, RAB44, RAB8A, RAC1, RAC2, RACGAP1, RACK1, RAD23A, RAET1G, RAMP3, RANBP3L, RANGAP1, RAPGEF2, RAPGEF3, RAPGEF4, RARRES2, RASA4, RASSF2, RAX, RB1, RBBP7, RBFOX2, RBM14, RBM15, RBM22, RBP2, RBP4, RBPJ, RBPMS, RBPMS2, RC3H1, RC3H2, RDH10, RDH13, RECQL5, REEP2, RELA, RELN, REN, RER1, REST, RET, RETN, RFC1, RFC3, RFLNA, RFLNB, RFX6, RGCC, RGS14, RGS2, RGS4, RHBDD3, RHEX, RHO, RHOA, RHOQ, RHOV, RIF1, RILP, RILPL1, RIMS1, RIMS4, RIPK1, RIPK2, RIPK3, RNASE10, RNASE3, RNF115, RNF135, RNF139, RNF157, RNF185, RNF19B, RNF2, RNF20, RNF207, RNF217, RNF34, RNF41, ROBO2, ROCK1, ROCK2, ROPN1B, ROR1, RORA, RPA1, RPA3, RPGRIP1L, RPL11, RPL5, RPLP0, RPS21, RPS6KB1, RPUSD3, RRAGA, RRAGB, RSL24D1, RTN4, RTN4RL2, RUVBL1, RWDD3, RXFP2, RXFP4, RYK, RYR2, S100A14, S1PR1, S1PR4, SAC3D1, SALL1, SAMHD1, SAMTOR, SAXO6, SCARB1, SCFD1, SCN1A, SCN3B, SCN4B, SCN5A, SCN8A, SCRIB, SCRT2, SCUBE1, SDC4, SDCCAG8, SDHAF4, SDHB, SDK1, SDR16C5, SEC14L1, SEC22B, SEC23IP, SEC24B, SEC61A2, SELENOM, SEMA3A, SEMA3B, SEMA3C, SEMA3E, SEMA3F, SEMA4A, SEMA4B, SEMA4D, SEMA4F, SEMA5B, SEMA6B, SEMA6C, SEMG1, SEPSECS, SERP1, SERPINA3, SERPINB13, SERPINB3, SERPINF2, SERPINH1, SET, SETD2, SETD9, SF3B4, SFN, SFXN2, SGK1, SH2B2, SH2D1A, SH3RF2, SHANK1, SHC2, SHH, SHLD1, SHLD2, SHOX2, SIDT2, SIN3A, SIPA1L1, SIRPA, SIRT1, SIRT2, SIRT5, SIVA1, SIX1, SIX3, SIX4, SKA3, SKI, SLA2, SLBP, SLC12A6, SLC12A8, SLC16A11, SLC17A6, SLC17A8, SLC19A3, SLC1A3, SLC1A5, SLC1A7, SLC22A3, SLC22A4, SLC24A1, SLC24A5, SLC25A10, SLC26A1, SLC27A3, SLC27A6, SLC2A6, SLC30A8, SLC31A2, SLC32A1, SLC34A2, SLC34A3, SLC35A4, SLC35D1, SLC38A2, SLC38A9, SLC39A5, SLC39A8, SLC41A1, SLC46A1, SLC48A1, SLC4A2, SLC6A14, SLC6A3, SLC6A4, SLC7A11, SLC9A6, SLC9A9, SLIT2, SLN, SMAD2, SMAD3, SMAD4, SMAD6, SMAD7, SMARCA4, SMARCD3, SMC5, SMCHD1, SMG1, SMO, SMPD3, SMPD4, SMTNL1, SNAI1, SNRNP200, SNRPC, SNW1, SNX10, SNX3, SNX4, SNX6, SOAT1, SOCS5, SOD1, SOD2, SORBS1, SORBS3, SORCS3, SORT1, SOX8, SOX9, SPACA6, SPAG5, SPAM1, SPATA13, SPDEF, SPDL1, SPEF1, SPEM3, SPHK1, SPINK1, SPINK5, SPIRE1, SPP1, SPPL3, SPRED1, SPRY1, SPRY2, SPTA1, SPTBN1, SRC, SRD5A1, SREBF1, SRF, SRGAP2, SRMS, SRPX2, SRSF6, ST13, ST8SIA6, STAC2, STAP1, STARD7, STAT3, STAT6, STAU1, STEAP4, STING1, STK11, STK24, STK25, STK36, STK38, STMN1, STMN2, STMN3, STOM, STRA6, STUB1, STX1B, STX3, STXBP1, STXBP5, SULF2, SUN2, SUPT20HL2, SUPT5H, SVBP, SWAP70, SYNCRIP, SYNE2, SYNJ2BP, SYT2, SYT3, SYT4, SYT6, SYT9, TAB1, TACR2, TACR3, TACSTD2, TADA2A, TAF1, TAF1A, TAF1B, TAF9, TAL1, TANC1, TARDBP, TARM1, TAS1R2, TAS2R16, TAS2R42, TASOR, TBC1D10C, TBC1D20, TBC1D3G, TBC1D3K, TBC1D9B, TBR1, TBX21, TBX5, TBXA2R, TCFL5, TCHP, TCIM, TCIRG1, TCN2, TCP1, TCP11, TDG, TEAD3, TEKT2, TEKT3, TENM1, TENT2, TENT4A, TERF2, TERT, TET1, TF, TFAP2A, TFAP4, TFDP1, TFEC, TFR2, TFRC, TGFB1, TGFB2, TGFB3, TGFBR2, TGFBR3, TGIF2, TH, THADA, THBS1, THRA, THUMPD1, THY1, TIAM1, TIFAB, TIGAR, TIMM10B, TIMM21, TIPE3, TIPIN, TIRAP, TJP1, TLK2, TLR2, TLR4, TLR6, TLR8, TLR9, TMC1, TMC2, TMC8, TMED2, TMEM109, TMEM119, TMEM150C, TMEM178A, TMEM201, TMEM38A, TMF1, TMIGD2, TMOD4, TMTC3, TNF, TNFRSF13B, TNFRSF13C, TNFRSF14, TNFRSF21, TNFSF10, TNFSF4, TNIP2, TNK2, TNKS2, TNN, TNNC1, TNNT2, TNP2, TNPO1, TNR, TNRC6C, TOB1, TOMM7, TOPORS, TP63, TPO, TPPP, TPR, TRA2B, TRAF6, TRAP1, TRAPPC12, TRDN, TREM2, TREX1, TRIB1, TRIM13, TRIM23, TRIM28, TRIM29, TRIM31, TRIM38, TRIM58, TRIM6, TRIR, TRMT11, TRMT61A, TRPM1, TRUB1, TSC1, TSPO, TTC7B, TTL, TTLL6, TUBB4A, TUBB4B, TUBGCP2, TUG1, TULP4, TUSC3, TWIST1, TXNIP, TXNRD1, TYMS, TYW3, U2AF2, UBC, UBE2E3, UBE2W, UBE4B, UBL5, UBQLN1, UBXN1, UCHL1, UCK2, UCKL1, UCN, UCP3, UHRF2, ULK3, UNC13B, UNC13C, UNC13D, UNG, UPB1, UQCR10, USF1, USP16, USP17L2, USP19, USP25, UTP14A, UTP4, UVRAG, VAMP5, VANGL2, VAPA, VASH2, VAT1, VAV3, VAX1, VCPIP1, VDR, VEGFA, VIL1, VPS13A, VPS18, VPS37C, VPS39, VPS4A, VPS54, VSIR, VSTM2L, VWA1, VWF, WAPL, WARS2, WAS, WASF2, WASHC5, WDR18, WDR19, WDR6, WDR75, WDTC1, WFIKKN2, WHAMM, WIPI2, WNK1, WNK4, WNT1, WNT10B, WNT2, WNT3A, WNT4, WNT5A, WNT7B, WRAP53, WT1, WWC2, WWP1, WWP2, XCL1, XRCC1, XRCC6, XRN1, XYLT1, YAP1, YOD1, YTHDF2, YWHAE, YWHAG, YWHAH, ZBP1, ZBTB1, ZBTB46, ZBTB7B, ZC3H11D, ZC3H12A, ZC3HAV1, ZC3HC1, ZDHHC14, ZDHHC2, ZDHHC8, ZFPM1, ZFYVE27, ZMYND11, ZNF16, ZNF365, ZNF366, ZNF431, ZNF451, ZNF473, ZNF593, ZNF683, ZNF830, ZSWIM7
Column: bt-30-1-98-supple2.xlsx-GO_BP-POLR2K

Paper: PMC8724844 (part 15 of 138)
